Paper: PMC2824024
Source: Rummagene, which extracts columns of genes from supplementary tables. Genes are given as human symbols even where the study used another organism, and not in the table's order.

Column: v1.xml-Table_1-Gene_symbol
Genes (10): CAMP CCL2 CCL3 CXCL1 GAPDH IL6 MMP13 MMP8 TNF VEGFA

Column: v1.xml-Table_2-Systematic_name
Genes (30): CCL1 CCL17 CCL19 CCL2 CCL20 CCL21 CCL22 CCL24 CCL25 CCL27 CCL28 CCL3 CCL4 CCL5 CCL7 CCL8 CX3CL1 CXCL1 CXCL10 CXCL11 CXCL12 CXCL13 CXCL14 CXCL16 CXCL2 CXCL3 CXCL5 CXCL9 PF4 XCL1

Column: v1.xml-Table_3-Gene
Genes (8): CAMP CCL2 CCL3 CXCL1 IL6 MMP13 MMP8 TNF
